Paper: PMC10185546
Gene lists read by software from the paper's tables and supplementary files (Rummagene). Names were converted to human gene symbols, whatever the organism studied; row order is not kept.

Column: 41467_2023_36120_MOESM4_ESM.xlsx-Sheet1_-_Tabelle_1-Supplementary_Data_1_Known_effects_of_narcolepsy_risk_variants; 41467_2023_Article_36120.nxml--Unnamed_0
Caption: A Multi-ethnic analysis conducted in 6073 cases and 84,856 controls reveals significant associations in **1**  Supplementary Data 1
Genes (12): CD207, CTSC, CTSH, DENND1B, IFNAR1, NAB1, PRF1, SIRPG, TNFSF4, TRA, TRB, ZNF365
